Source: Rummagene, which extracts columns of genes from supplementary tables. Genes are given as human symbols even where the study used another organism, and not in the table's order.

Genes (15): GAPDH, ACTA2, TGFB1, FN1, CPT1B, HK2, ENO1, POSTN, PKM, SLC22A5, COL1A1, CD36, CCN2, GUSB, PDK4
Column: mmc3.xlsx-Sheet_3-Unnamed_1
Caption: HDR strategy is depicted in Figure S1A. SsODN and gRNA sequences are shown in **Table S3**  Table S3. Nucleotide sequences for reprogramming and PCRSheet 1. SsODN and gRNA sequences.Sheet 2. Primer pairs for PCR and Sanger sequencing.Sheet 3. Primer pairs for qPCR

Paper: PMC10679537
